Paper: PMC12417801
Gene lists read by software from the paper's tables and supplementary files (Rummagene). Names were converted to human gene symbols, whatever the organism studied; row order is not kept.

Column: BRB3-15-e70836.nxml-TABLE_1-Exposure
Genes (46): ACAN ACY1 AFP BCL2L1 C1QBP CCL23 CD80 CFC1 CHKB COLEC12 CXCL9 DAPK2 DDR1 DYNLL1 FGG GCKR GFRA3 HEMK2 HINT1 IL1R2 IL20RA IL25 IL27RA IL6R IL7 INS KIRREL3 MAPK8 MATN3 NAAA NCR3 NPPB PLA2G2A PLXNB2 PRSS1 PSMD7 PTEN SBDS SET SPOCK1 STUB1 TACSTD2 TNFRSF12A TXNDC12 ULBP2 VEGFD
